Gene lists read by software from the paper's tables and supplementary files (Rummagene). Names were converted to human gene symbols, whatever the organism studied; row order is not kept.

Genes (15): PARK7, FBXO7, CHCHD2, VPS35, LRRK2, VPS13C, DNAJC13, PRKN, ATP13A2, SNCA, HTRA2, PLA2G6, SYNJ1, EIF4G1, PINK1
Column: Table_1.docx-0-Parkinson_s_loci_designation
Caption: has improved our understanding of the molecular basis of IPD in a reductionist manner (**Supplementary Table 1**)  Click here for additional data file

Paper: PMC7813753
